Paper: PMC4451364
Source: Rummagene, which extracts columns of genes from supplementary tables. Genes are given as human symbols even where the study used another organism, and not in the table's order.

Column: fncel-09-00211.nxml--Unnamed_0
Caption: Table **1**  Presence and function of purinergic P1 and P2 receptors in neural precursor cells and mesenchymal stem cellsP1/P2A1A2AA2BA3P2X1P2X2P2X3P2X4P2X5P2X6P2X7P2Y1P2Y2P2Y4P2Y6P2Y11P2Y12P2Y13P2Y14
Genes (14): P2RY4, P2RY13, P2RX1, P2RY14, P2RY12, P2RX2, P2RY2, P2RX6, P2RY6, P2RX7, P2RX3, P2RX5, P2RX4, P2RY1
